Source: Rummagene, which extracts columns of genes from supplementary tables. Genes are given as human symbols even where the study used another organism, and not in the table's order.

Genes (7): BIRC3, HERC5, IL6, LONRF2, RNF150, RNF152, TRIM36
Column: 13075_2025_3715_MOESM1_ESM.docx-0-Gene

Paper: PMC12829216
